Paper: PMC9841346
Gene lists read by software from the paper's tables and supplementary files (Rummagene). Names were converted to human gene symbols, whatever the organism studied; row order is not kept.

Column: mmc1.docx-3-Gene
Caption: Supplementary Material
Genes (10): BAK1, CASP8, FDPS, HSCB, MPC2, MRPS18C, NSUN4, PARK7, SLC25A37, UQCC1

Column: mmc1.docx-3-Probe
Caption: Supplementary Material
Genes (11): BAK1, CASP8, FDPS, HSCB, MPC2, MRPS18C, NSUN4, PARK7, SLC25A37, UQCC1, YBEY

Column: mmc1.docx-4-Gene; mmc1.docx-4-Probe
Caption: Supplementary Material
Genes (7): COX11, FDPS, HSCB, MPC2, MRPS18C, MTX1, PARK7

Column: mmc1.docx-5-Gene
Caption: Supplementary Material
Genes (12): BAK1, BCL2L11, BIK, MRPL23, NSUN4, NUDT5, SLC25A22, SLC25A44, SPG7, TRMT1, TSPO, VARS2

Column: mmc1.docx-7-Gene
Caption: Supplementary Material
Genes (5): BCL2L11, MRPL23, NSUN4, SLC25A22, TRMT1
